Gene lists read by software from the paper's tables and supplementary files (Rummagene). Names were converted to human gene symbols, whatever the organism studied; row order is not kept.

Genes (85): ALG1, ARHGDIA, ATP6V0A2, BAIAP2, BUB1B, CARD8, CCND1, CCNF, CDC25B, CEACAM7, CLDN15, CTNS, CTPS1, DDX10, DDX31, DDX6, DHCR24, DIMT1, DNAJC30, EBAG9, EMP2, GAR1, GCSH, GPD1L, H1-10, H2BC21, HNRNPH3, HSPA8, HTT, JMJD6, KIAA0586, LACTB2, LRCH1, LRP8, METTL13, MKI67, MRPL12, MRPL15, MRPL36, MYB, MYBBP1A, MYPN, NLN, NOLC1, PAFAH1B2, PCYT2, PDS5B, PGBD3, PLK1, PLLP, POLR2F, PPIL1, PPM1H, PRMT5, PRMT6, PSMD9, PWP2, QTRT2, RAB11A, RAI14, RBM12, RHPN1, SACK1D, SAMHD1, SIGMAR1, SLC25A13, SOAT1, SPR, SRI, SRSF6, STAU2, SYNGAP1, TAF9B, TTC4, TUBG1, TYSND1, UBP1, UMPS, UQCC2, WDR3, XK, YPEL1, ZBTB24, ZNF473, ZNF488
Column: supp_gks995_nar-02186-x-2012-File009.xls-Table_S2-Table_S2_The_putative_target_genes_of_endogenous_miR-210_in_hypoxia_induced_CNE_cells
Caption: Supplementary Data

Paper: PMC3592439
